Gene lists read by software from the paper's tables and supplementary files (Rummagene). Names were converted to human gene symbols, whatever the organism studied; row order is not kept.

Genes (9): CD33, CR1, MS4A6A, GAB2, TF, CD2AP, PICALM, SORL1, MS4A4E
Column: 13040_2014_Article_35.nxml--Unnamed_1
Caption: for assessing the cumulative evidence of associations of SNPs with disease [35]. We obtained **1**  Previously identified LOAD SNPsAPOE 4CR1PICALMMS4A6ACD33MS4A4ECD2APGAB2SORL1TF

Paper: PMC4300162
